Gene lists read by software from the paper's tables and supplementary files (Rummagene). Names were converted to human gene symbols, whatever the organism studied; row order is not kept.

Genes (241): AHR, AIRE, ALX4, AR, ARID5B, ARNT, ATF1, ATF3, ATF4, ATF6, BACH1, BACH2, BPTF, BRCA1, CCDC6, CDC5L, CDX1, CDX2, CEBPA, CEBPB, CEBPD, CEBPG, CEBPZ, CREB1, CRX, DBP, DDIT3, DEAF1, DR1, E2F1, E4F1, EBF1, EGR1, EGR2, EGR3, EGR4, ELF1, ELF2, ELF5, ELK1, ELK4, EN1, ESR1, ESRRA, ETS1, ETS2, FOS, FOXA2, FOXC1, FOXD1, FOXD3, FOXF2, FOXI1, FOXJ1, FOXJ2, FOXL1, FOXM1, FOXN1, FOXO1, FOXO3, FOXO4, FOXP1, FOXP3, FOXQ1, GABPA, GATA1, GATA2, GATA3, GATA4, GATA6, GFI1, GFI1B, GLI1, GUCY2D, GZF1, HAND1, HES1, HIC1, HIF1A, HINFP, HLF, HMGA1, HMGB1, HMX1, HNF1A, HNF1B, HNF4A, HOXA3, HOXA4, HOXA7, HOXA9, HSF1, HSF2, ID1, IKZF1, IL6, IRF1, IRF2, IRF7, IRF8, JUN, KLF12, KLF4, LEF1, LHX3, LMO2, MAF, MAFB, MAX, MAZ, MECOM, MEF2A, MEIS1, MSX1, MTF1, MYB, MYC, MYCN, MYF5, MYOD1, MYOG, MZF1, NANOG, NFATC1, NFE2, NFE2L1, NFE2L2, NFIA, NFIL3, NFKB1, NFYA, NHLH1, NKX2-1, NKX2-2, NKX2-5, NKX3-1, NKX3-2, NKX6-1, NKX6-2, NOBOX, NR1H2, NR1H4, NR1I2, NR2F1, NR2F2, NR3C1, ONECUT2, OTX1, PATZ1, PAX1, PAX2, PAX3, PAX4, PAX5, PAX6, PAX8, PAX9, PBX1, PDX1, PEBP1, PGR, PHF5A, PITX2, PLXNA2, POU1F1, POU2F1, POU3F2, POU5F1, POU6F1, PPARA, PPARG, PRDM1, PTEN, PTF1A, RBPJ, REL, RELA, REST, RFX1, RORA, RREB1, RUNX1, RUNX2, SF1, SMAD1, SMAD3, SMAD4, SOAT1, SOX1, SOX17, SOX5, SOX9, SP1, SP3, SPZ1, SREBF1, SRF, SRY, STAT1, STAT3, STAT4, STAT5A, STAT5B, STAT6, TAL1, TBP, TBX5, TCF12, TCF3, TCF4, TEAD2, TEF, TFAP2A, TFAP2C, TFAP4, TFCP2, TFE3, TLX2, TNFRSF25, TP53, TRIM63, UBP1, USF1, VSX2, WT1, XBP1, YY1, ZBTB14, ZBTB16, ZBTB18, ZBTB6, ZEB1, ZIC1, ZIC2, ZIC3, ZNF143, ZNF219, ZNF350, ZNF384, ZNF423, ZNF628
Column: pcbi.1004269.s017.xls-Fisher_CpG_Her2enriched_filtere-Unnamed_7; pcbi.1004269.s004.xls-Fisher_CpG_ERn_filtered_V6_txt-Unnamed_7; pcbi.1004269.s015.xls-Fisher_CpG_LumB_filtered_V6_txt-Unnamed_7; pcbi.1004269.s012.xls-Fisher_CpG_ERnPRnHER2n_filtered-Unnamed_7; pcbi.1004269.s008.xls-Fisher_CpG_PRn_filtered_V6_txt-Unnamed_7; and 11 more
Caption: also significantly differentially expressed, suggesting a greater biological role for these TFs (S1–S12 and S14–**S17**)  Enrichment/Depletion of TF binding motifs in survival-associated CpG regions in HER2-enriched breast cancers.(XLS)  Click here for additional data file

Paper: PMC4440643
